Source: Rummagene, which extracts columns of genes from supplementary tables. Genes are given as human symbols even where the study used another organism, and not in the table's order.

Genes (5): POMC NTRK2 LEPR SIM1 PCSK1
Column: ofa-0009-0158.nxml--Gene
Caption: (prior to 6 years of age), to define rare monogenic forms of obesity (table **1**)  Rare monogenic forms of human obesityLeptinLEPRPOMCPCSK1SIM1NTRK2

Paper: PMC5644891
